Gene lists read by software from the paper's tables and supplementary files (Rummagene). Names were converted to human gene symbols, whatever the organism studied; row order is not kept.

Genes (13): HTRA1 KLK6 KLK7 LONP1 MASP1 PRSS1 PRSS12 PRSS2 PRSS3 PRSS8 ST14 TMPRSS15 TMPRSS2
Column: DA2023-6659030.nxml-Table_7-Item_label

Paper: PMC11922192
